Paper: PMC10097963
Gene lists read by software from the paper's tables and supplementary files (Rummagene). Names were converted to human gene symbols, whatever the organism studied; row order is not kept.

Column: Table5.DOCX-0-gene_ids; Table3.DOCX-0-Unnamed_0
Caption: Click here for additional data file
Genes (55): MITF NFE2L2 SOD2 DCN ITGA6 TBC1D10C CCL2 ITGB1 BST2 BAG3 RAB11A CDKN1A CTSD CCND1 PSAP TNF HIF1A NFKB1 BID CXCL12 PDK4 NDRG1 FN1 XBP1 PTPN22 SERPINA1 TNFSF10 GABARAPL2 RAC1 KRT18 CTSB ENG CTSL NAMPT QSOX1 APP IFNG HSPA8 FKBP1A KDR SMYD3 HSPG2 FOS MYC S100A9 NUPR1 IL6 CYB5A DLC1 S100A8 CXCR4 CTNNB1 PPP1R15A RASIP1 ABL2

Column: fgene-14-1109683.nxml--Gene
Caption: the regression coefficients of these 11 ARGs according to the multivariate Cox regression model (**Table 1**)  Multivariate Cox regression analysis of 11 hug autophagy-related genesCTSBCTSDITGA6NAMPTNFKB1SERPINA1CTSLS100A8TBC1D10CTNFXBP1
Genes (11): TNF NAMPT XBP1 CTSL ITGA6 TBC1D10C NFKB1 S100A8 CTSB SERPINA1 CTSD
